Gene lists read by software from the paper's tables and supplementary files (Rummagene). Names were converted to human gene symbols, whatever the organism studied; row order is not kept.

Genes (76): TMEM236, ANO6, INSL6, C12orf60, FKBP14, OR6C3, ARHGDIB, PLBD1, GUCY2C, GPATCH2, DHRS7C, JAK2, CD274, ART4, RCL1, ALG14, UAP1, SNTA1, SCAF11, FCRLB, CDK5RAP1, NTN1, PXMP4, RERG, CBFA2T2, BPIFA3, PLGRKT, SPATA17, MFSD6L, IFI27L2, PIK3R6, F3, CFAP52, SLC38A1, ERP27, CNN3, PDE6H, GLP2R, RIC1, SERPINA6, SCRN1, CRHR2, E2F1, MGP, CACNB2, WBP11, PRIMA1, ZNRF2, ARID2, ASB2, ATF6, PLEKHA8, RWDD3, SH2D1B, USP43, MRC1, ERMP1, SMCO3, BPIFB1, ABCA5, ABCD3, SLC39A12, SPATA46, OR6C4, NOD1, GHRHR, GRM8, ACTL10, OTUB2, NECAB3, MINDY4, PIK3R5, PPP4R4, OLFML2B, BPIFA1, ATF7IP
Column: srep12535-s1.doc-7-Associated_Gene_Name
Caption: Supplementary Information

Paper: PMC4522650
